Paper: PMC12501064 (part 1 of 5)
Gene lists read by software from the paper's tables and supplementary files (Rummagene). Names were converted to human gene symbols, whatever the organism studied; row order is not kept.

Column: 42003_2025_8786_MOESM3_ESM.xlsx-Table_S6-Table_S6_Antibodies_used_in_this_study
Genes (9): MERTK, GOLGA2, LAMP2, GAPDH, DIPK2A, SLC39A9, CSF1R, CX3CR1, NDST1

Column: 42003_2025_8786_MOESM4_ESM.xlsx-Figure_5D-G-Figure_5D
Genes (96): TFPI2, ACTA2, CCNA1, GFPT2, COL4A4, PIK3AP1, NIBAN1, KAZN, TM4SF18, EGR3, GFRA1, KALRN, PLA2G4A, ABCB1, FZD8, SLC14A1, ADGRA2, TENT5A, EMP1, SH3RF3, HSPA12A, HTR7, TNFRSF21, SLC38A3, TNFAIP6, APBB1IP, SAMD3, ST8SIA1, PRSS33, HHIP, PSG4, PSG5, BHLHE41, PDZRN3, CMBL, SLC20A1, TSPAN2, NCF2, RBPMS2, RRAD, CSPG4, CRISPLD2, AUTS2, TMEM200A, DUSP6, LRRC32, CCND2, IL1B, TNS1, DRAXIN, PTGS2, C1orf198, CALHM2, JPH2, CHI3L1, MCAM, TSPAN9, CNTNAP3, CYTIP, MANSC1, FBXL14, SLC12A5, ETV1, EXTL1, LIMS2, TMEFF2, GNG2, FN3K, PLAT, CRYAB, LMOD1, RASD2, ALDH1B1, SYT1, DUSP8, ACTG2, SDC3, NFASC, NIPAL4, PRUNE2, SNED1, ANGPTL4, EPHB6, ADAM12, BAMBI, SGK1, DUSP4, GPC6, ALS2CL, SPOCK3, PDGFB, DMKN, CCL2, RGS9, PAPPA2, ITGA2

Column: 42003_2025_8786_MOESM4_ESM.xlsx-Figure_5D-G-Unnamed_1
Genes (96): DMKN, GFRA1, HS3ST1, PIK3AP1, TENT5A, RAB3IL1, PRUNE2, MANSC1, CCL2, COL7A1, UNC80, GNG2, CSPG4, FN3K, CCND2, GFPT2, CRYAB, CLDN2, RGS9, SNED1, CSMD3, SLC14A1, KALRN, SGK1, ACTA2, CALHM2, TM4SF18, PRSS33, NFASC, ABCB1, LRRC32, CLDN10, FZD8, APBB1IP, NIBAN1, RRAD, SLC12A5, CYTIP, CNN1, DUSP6, EGR3, SUN3, DUSP4, PPFIBP1, PSG5, PLA2G4A, GPC6, DUSP8, DRAXIN, HES1, EPHB6, EMP1, SDC3, HTR7, CNTNAP3, AUTS2, ICA1, ANGPTL4, IL1B, TNFAIP6, ALS2CL, SAMD3, TFPI2, SLC38A3, RASD2, ZSWIM5, CCNA1, EXTL1, TNFRSF21, LIMS2, MCAM, TSPAN9, KAZN, LMOD1, TMEM200A, PSG4, HHIP, PDGFB, IGFBP2, NCF2, CRISPLD2, CHI3L1, NIPAL4, JPH2, BHLHE41, HSPA12A, ISLR, ZFR2, ACTG2, ALDH1B1, CMBL, ANXA10, RBPMS2, SLC20A1, PLAT, C1orf198

Column: 42003_2025_8786_MOESM4_ESM.xlsx-Figure_5D-G-Unnamed_3
Genes (553): HOXB5, ADAMTS10, FNDC1, KALRN, SMIM3, ACTG2, KAZN, ACTRT3, LZTS1, FBXO2, SVIL, SESN3, XIRP1, TMEM144, DHCR24, FTCDNL1, PPARGC1B, ENG, YPEL4, C3, ADAM12, CXXC4, CYTIP, PLLP, TM4SF18, SEMA3A, SERPINE2, ST3GAL1, PCDH9, SIRPA, SAMD14, ERMN, SHC4, ANXA10, NR2F1, OXTR, P3H3, GGACT, PRICKLE1, PRUNE2, IL17RD, MMP24, PTGS2, PKMYT1, GFRA1, SNED1, CCL28, ATP1A3, ANGPTL4, ATP6V0A4, ETNK2, TRPV4, ALPK2, LHFPL1, SOX5, SPP1, ST8SIA4, PDLIM7, LRP6, SCARF2, ADAMTS1, GBA2, TAGLN, TMCC3, TMEM35A, NTF3, HS3ST1, TNC, COL4A6, PTGIS, ENTREP2, KCTD14, PDLIM3, FBLN7, ITGB8, PDZRN3, BAMBI, FLNB, ACTB, MRPS35, SLC20A1, SKAP2, SPNS2, TUBB2A, CMBL, AMN1, GEM, C12orf57, KDM5A, MYRF, CSF2, RGS7, DCLK2, PROM2, FAM107A, ANTXR2, NAPEPLD, CCL2, TUBA4A, LXN, CGNL1, ALPL, CCBE1, EPPK1, COLEC12, ZG16B, CACNA2D1, BICD1, ZNF415, TENT5A, UNC80, XRCC4, B3GALT5, CNN1, TMEM40, DHRS3, CD58, SLITRK6, SPRY4, NRG1, SPRY1, HTRA3, HS3ST3A1, CLMN, PRSS33, GAP43, PLA2G4A, JPH2, VIT, SHROOM2, MACROH2A2, ALDH1B1, SYT7, IL1B, TGM1, PDGFB, FBXL14, MCAM, CITED2, ATF7IP, SMTN, NTNG1, CCNA1, RASD2, FMNL1, TNFRSF10D, GCKR, ITGA2, SHANK2, MCM5, TXK, DUSP6, THSD7A, ERCC2, TFPI, SLC28A3, ST6GAL2, CAND2, LRRC32, PRSS1, MT1F, CABLES1, MPP2, FAM20C, SLC20A2, GDPD5, RAB17, MYORG, EPB41L2, SH2D5, PSG3, TRPC4, SLC46A3, RAB32, CLSTN3, CDKN1B, TUFT1, TCF7L1, DNMBP, SUN3, TNS1, KCNH1, ACTA2, EML5, EXTL1, LRATD1, ISLR, SDC3, CREBL2, NDST3, CD55, CLDN2, TNFAIP2, MYL9, HSPA12A, COL18A1, AJUBA, IL32, CYTH3, ANKRD22, ADIPOR2, MARCHF3, TMT1A, CDH6, NIPAL4, RIMS3, INSIG1, MSMP, MYBL2, PAPPA, LDB3, CXADR, COL7A1, CRYAB, KIRREL3, KRT80, CA9, STRAP, ADGRL4, SYT1, NPAS4, CSPG4, FSTL3, FZD1, ENPP4, NFATC2, DOP1B, TMEFF2, SSC5D, NUAK2, CCL3, TM7SF3, ZNF502, PSG1, MGLL, PIK3AP1, SERPINB9, LTBP1, TGFBR2, WNT10B, EHD4, PPFIBP1, GDNF, CREG2, ST6GAL1, DUSP4, GSG1L, BORCS5, GFPT2, GNG4, EPS8, EPHB6, PHLDA1, GLIPR2, RBPMS2, RGS2, BOK, CRACDL, MFSD1, CDK18, TRIM61, ATF3, NR4A2, HES1, FMO3, RESF1, CCDC81, GAB3, WWC1, ZSWIM5, FUT8, PSG5, HTR7, MYH16, FN3K, SCN5A, DZIP1, KRT86, PLXND1, NOG, STAP2, HSD17B3, SCNN1A, WDR49, ATP10A, WNT9A, CHRM3, NFASC, FAM241B, PITX1, TRAF1, SOCS1, NEDD9, DDIT4L, RNLS, SGK1, CIITA, NPAS2, TSPAN2, ALDH1A3, ACTN1, KCNJ2, BHLHE41, TEAD3, COL4A4, GNG2, MAML3, RGS9, SIGLEC15, BMP6, CHI3L2, BCL2L11, PBX4, LIMS2, GPC6, CNGA1, ANGPT1, SLC12A5, CCN1, NIBAN1, HRK, ABCB1, MAB21L1, KIF5C, RAB27B, CLCN3, EGR3, TMEM200A, AUTS2, KCNS3, LRMDA, DACT1, SIX3, RTN4R, SLC7A5, DYSF, CAPRIN2, PPM1H, DRAXIN, RUSC2, SETBP1, FAM43A, PLAT, REP15, KCNJ8, CD96, MGP, BMERB1, SLC2A6, STRA6, GABARAPL1, NRP1, CD83, LRP3, ATN1, SPOCK3, KLHL29, RASSF2, DUSP8, MANSC1, NXN, WNK1, CFAP91, ETFRF1, TUBB4A, LBH, CCND2, PTGDS, ALS2CL, CSRP1, PAGE1, KRT81, TUBB2B, NXPH2, PODXL, NCF2, OSR1, HHIP, EMP1, PITPNM3, TLCD4, CYRIA, PMEPA1, MRAS, FYB1, IGFBP2, SERINC2, ADAMTS16, ADGRA2, DSCAM, PTGFRN, ST8SIA1, LRRC17, TNNT1, CNTNAP3B, RRS1, LMOD1, PAPPA2, ACKR3, PEAR1, TRNP1, GADD45B, SLC26A4, C1RL, STMN3, MCC, UAP1L1, PDGFRA, APBB1IP, N4BP3, TNFSF13, DMKN, NBEA, DGAT2, FHDC1, PALD1, CNIH3, PDE4D, MYH15, MAP2K6, IQGAP3, CSMD3, TRIM47, CLDN10, NREP, KLHL30, IFI44L, INAVA, C5AR1, ACAT2, NR4A1, ACTN4, COL14A1, LTBP3, HSPB7, PSG4, CEMIP, CAVIN2, SOWAHD, ABCC9, DMRT3, TNFSF15, TNFRSF21, GALNT14, IL34, TMEM156, RHOB, FADS3, CHI3L1, MYH9, CHCHD10, NWD1, DNAAF11, WNT5B, SLC47A1, PLD1, XYLT1, DCBLD2, COL13A1, IPCEF1, COL4A3, SECTM1, FOLR3, MAST1, BMP3, SORBS1, B4GALT5, CNTNAP3, TRIB2, CACNG8, SLAIN1, ST3GAL5, MYOZ1, SH3RF3, DENND5B, NPTX1, HOXB7, SHISA2, ABCA13, IPO8, TFPI2, CD177, CASZ1, ENTREP1, LUM, DKK2, C3AR1, WWTR1, TNFSF12, PRKG1, DRC11, CRISPLD2, TTC9, PDE3A, RNF128, LDHB, TNFRSF1A, FLNA, TUBB6, TIGAR, RRAD, STK32B, DGCR6, NTNG2, RAB15, ERMP1, LAMA4, SLC38A3, SPRY2, ACOX2, NRXN3, PPP1R13L, LTBR, NXPH3, SLC14A1, SAMD3, ERBB4, ZNF175, ETV1, IL1RAPL1, MAST4, HOXB3, SNTA1, SERPINF1, SORL1, RAB3IL1, FBXO32, C1orf198, KIF26B, KCNK3, SLC16A2, PTPN22, TPD52L1, OPCML, NGF, HES4, FZD8, DNALI1, SLC6A6, ICA1, ID1, CALHM2, AMOT, TSPAN9, GAS6, EPHA4, PLEKHA5, SERPINA5, TNFAIP6, MGAT4A, SLC2A3, ZFR2, STX11

Column: 42003_2025_8786_MOESM4_ESM.xlsx-Suppl_Fig_3A-Supplementary_Fig_3A
Genes (25): CDKN1A, SLC10A7, GATA6, TM9SF2, ACTG1, EXT1, ITGB5, CUL3, DIPK2A, COPB1, TP53, SYS1, NDST1, FOXC2, KIRREL1, ACTB, COPG1, TRAM2, ATP6V1B2, NELFB, DSC2, SLC39A9, PACS1, DYRK1A, TPBGL

Column: 42003_2025_8786_MOESM4_ESM.xlsx-Suppl_Fig_3A-Unnamed_1
Genes (30): ITGB5, SLC16A9, CUL3, DIPK2A, COPG1, SYS1, EXT1, FOXC2, TM9SF2, TLR3, ZNF660, COG3, CHD8, ATP6V1B2, CDKN1A, ARHGAP29, SLC10A7, ACTG1, TOP3B, ACTB, KLHL21, SLC39A9, TP53, COPB1, DYRK1A, NDST1, YY1, TMED10, EIF2S1, KIRREL1

Column: 42003_2025_8786_MOESM4_ESM.xlsx-Suppl_Fig_3A-Unnamed_2
Genes (33): TLR3, TP53, EXT1, GATA6, ZNF600, EIF2S1, DIPK2A, CUL3, TOP3B, FBXW7, ZNF660, ITGB5, CDKN1A, YY1, KLHL21, NDST1, ALG5, SLC39A9, DYRK1A, SLC10A7, RABAC1, COPB1, ACTB, TM9SF2, SYS1, ATP6V1B2, ACTG1, KIRREL1, TMED10, TRAPPC8, DSC2, FOXC2, COPG1

Column: 42003_2025_8786_MOESM4_ESM.xlsx-Suppl_Fig_3A-Unnamed_4
Genes (122): MANBAL, RRS1, AAMP, MCM6, PRPF40A, NUF2, DND1, IMP3, RBM39, PPM1D, NPC1, SEC24C, DYDC1, UQCRH, DNAJC9, ZNHIT6, SMU1, PLK1, THOC3, SPNS1, AATF, GLRX3, CCNK, MYH9, SMC3, WDR74, BARD1, PSMD12, FBL, GTF2A1, BUD31, WDR5, TADA1, CD44, WAPL, INCENP, CKAP5, INTS11, PRIM1, NEDD1, WEE1, RBMS1, SDAD1, CDK5, NOP56, NOC4L, SNU13, GNL3, MTBP, TOP2A, PTTG1, WDR33, CDC16, MARCHF6, PSMD13, NOL6, HTT, CCNA2, RAB34, EEF1E1, KIF11, VPS35, POLE2, NCAPD2, CDCA8, FAU, BRIX1, SMC5, HTATIP2, DDX59, UPK3BL1, MED14, RCL1, LPIN3, RPP40, CDK1, HIKESHI, PCNA, IMP4, MOSPD2, ESPL1, SF1, SETD1A, SKA3, CDT1, CWC25, ESPN, PCBP2, AKT1S1, RPS25, HAPSTR1, TBCC, DNAI7, TRRAP, SMC4, AURKA, PRPF38B, CLNS1A, KIF23, NUFIP1, ISG20L2, KHSRP, FTSJ3, DHX9, PLEKHM1, NCF1, NAA50, NCAPG, EXOSC3, DTL, TERF2, DNTTIP2, ZNF574, DDX18, VPS9D1, SYMPK, PDCD2, LRR1, SPDL1, URB1, CHAF1B, RAD21

Column: 42003_2025_8786_MOESM4_ESM.xlsx-Suppl_Fig_3A-Unnamed_5
Genes (120): DHX33, SCUBE1, ELL3, PPM1D, NOP56, FBL, CDCA8, ESPL1, PSMD12, MORN4, SETD1A, PRPF38B, COL17A1, XPO1, RCL1, PPP1R21, NUFIP1, SMC3, TADA1, BANP, DNAJC9, DRD5, DDX18, DDX59, DND1, BRIX1, TTLL10, MTBP, PLEKHM1, SH2B3, FAU, PSMA7, THOC3, UTP23, VOPP1, AURKA, EIF5AL1, NIP7, CHAF1B, NEDD1, RAB34, RFC4, PDCD2, CKAP5, NCAPG, MED14, NCF1, IMP3, GNL3, RPS11, CDK1, HTATIP2, SPNS1, UPK3BL1, MOSPD2, DKC1, SF1, RIOK1, SYAP1, TPX2, CCNA2, PSMD13, NOL6, HTT, KIF11, PRIM1, PRPF40A, YTHDC1, UQCRH, CEBPZ, SMC4, MPHOSPH10, WDFY1, IMP4, KIF23, WDR33, ZNF574, PCBP2, VPS35, NOP16, PLK1, C3orf38, SYMPK, C19orf53, CENPI, RPA2, TOP2A, NCAPG2, TIMELESS, AATF, CCNK, CDC73, CD44, SDAD1, SYNCRIP, SFSWAP, MMS22L, CDC25B, STARD3, PSMC5, SMU1, DNTTIP2, MCM3AP, CWC25, SMC5, HAPSTR1, SKA3, VPS9D1, NAA50, WDR74, INTS11, SNU13, NOC4L, ABT1, CDK5, INCENP, LRR1, POLE2, FTSJ3, CIAO3

Column: 42003_2025_8786_MOESM4_ESM.xlsx-Suppl_Fig_3A-Unnamed_6
Genes (105): FBL, SCUBE1, VPS35, DNTTIP2, SNU13, RFC4, RPA2, INCENP, THOC3, CD44, RCL1, SDAD1, WDR74, BRIX1, PSMD13, ABT1, CEBPZ, CCNK, DDX59, SMC5, PCBP2, UPK3BL1, LRR1, FTSJ3, COL17A1, PRPF38B, BANP, MORN4, PLXNA2, C3orf38, PDCD2, MED14, NOP56, SMC3, RPS11, UTP23, SF1, YTHDC1, NIP7, SYMPK, CHAF1B, NCAPG, CDK1, NOC4L, NCAPG2, IMP3, PSMC5, PLEKHM1, CDC25B, PSMA7, CWC25, NOL6, PSMD12, TADA1, DHX33, DDX18, SYAP1, ZNF574, DND1, INTS11, PRPF40A, SYNCRIP, ESPL1, WDR33, KIF11, VOPP1, MPHOSPH10, MOSPD2, SMU1, NUFIP1, CCNA2, TOP2A, SMC4, STARD3, MTBP, RAB34, HTATIP2, ELL3, POLE2, NCF1, HAPSTR1, DKC1, GNL3, C19orf53, CKAP5, HTT, AURKA, RIOK1, FAU, NOP16, SFSWAP, NEDD1, PRIM1, EIF5AL1, TIMELESS, CENPI, AATF, SETD1A, KIF23, VPS9D1, CDCA8, MCM3AP, XPO1, PPM1D, CDK5

Column: 42003_2025_8786_MOESM4_ESM.xlsx-Suppl_Figure_10A-E-Supplementary_Fig_10C
Genes (978): ARHGAP31, N4BP3, FNDC1, RNF128, ZNF384, CAMKK2, CRIM1, GBA2, CHST15, ABCA13, TMEM144, ENTREP1, STK10, MAP2K6, COLGALT2, PRRT3, TRNP1, CAVIN1, USP43, IL1B, ADGRF4, CCDC91, CCL3, NPAS2, SOWAHD, TRPC4, ST8SIA4, EPPK1, MYH9, CDKN1B, KALRN, RIMS3, PLA2G4C, CCND2, GFPT2, BMERB1, SRPX2, SAMD4A, DCP1B, ALDH1B1, PTGS2, DGKD, M6PR, MANSC1, INAVA, CCDC81, KLHL29, LDB3, PCK2, CMTM8, LDHB, FAM20C, CSPG4, SHANK2, ARL4C, FAM107A, IRX3, SPTBN2, EMP1, SH2D5, CCL28, EIF4EBP3, PCDHB9, PPP1R13L, P3H3, PTGER2, FGFR1OP2, ADGRL2, DUSP8, GSG1L, SIRPA, KLHL42, CLTCL1, USP2, HOXB9, SERPINE1, ADIPOR2, LBH, RTN4R, ANKH, TUBA4A, SORBS1, IL11, MACROH2A2, ARID5B, APCDD1L, ATP10A, TLE3, LAYN, ATN1, RELB, STX11, CD83, TTC9, AFAP1L1, RUSC2, CHCHD10, FOLR3, CMBL, MFSD1, EHD4, ANKRD13A, MSN, LRP1B, TGFB3, TNFSF15, IGFBP2, FAM234B, RNLS, PCDH9, SLITRK6, NRP1, TNC, KLLN, TLCD4, TRPV4, PIK3CD, GEM, SDC3, NUPR1, CNN1, ENPP4, NGF, SCML2, BMP3, MGAT4A, PDLIM3, GPC6, GCHFR, SELENBP1, ITGA2, WNT5B, DNAJC6, TMT1A, CDH3, GNB3, CDK2, TPI1, PSG5, STRA6, SPRY1, TAS2R14, FZD8, GGACT, LUM, NDST1, SNED1, KIF5C, DNAAF11, NFASC, RCAN3, SRF, MTCL1, ZNF502, RASD2, ZNF415, SLC29A4, GPR176, ETFRF1, MEGF6, RECQL, TUBB2B, MSC, DOP1B, C6orf132, ETS1, JDP2, GDNF, ADA, EXT1, TEAD3, RHBDF2, DNALI1, PLXND1, DCLK2, TMEM35A, DGCR6, IPCEF1, GLT8D2, CMTM7, PRAG1, ITPR2, CDC42EP2, TPM4, PXDC1, CXXC4, ISLR, DSCAM, TRIM47, ARL10, APOE, USP31, MDK, DHCR24, AIF1L, CHRM2, CNGA1, IL15RA, SVEP1, WNT7B, ING4, NRG1, NOCT, RRS1, POLB, MANBA, ACTG2, NEDD9, STC1, ARHGEF3, FZD1, NAV2, GAB3, C3, TMC6, DIPK2A, WNK1, ABCA1, NTNG1, PAGE1, CSRP1, FSTL3, TUBB6, NR2F1, MYRF, ID2, PITX1, WDR49, HLA-F, NFKB2, ZFYVE28, POLR1G, FRMPD4, FAM43A, RNF144B, FOXC1, SGK1, APOLD1, DENND5B, FOXN3, CFAP91, SPRED1, KIF26B, PLEKHA7, RCBTB2, EPS8, ZFP14, MEX3B, SLC1A4, TPST2, AMOT, SNCA, PGM5, JPH2, TNFRSF1A, ETFBKMT, PLAAT4, ZNF175, PHYHIP, MYLK, CDK18, HOXB3, PKMYT1, CAPRIN2, FBXO2, ITGB3, AK5, MARCHF3, YARS2, LFNG, TNFAIP6, ID1, STMN3, ERMN, SLC16A14, FRMD6, AMOTL2, SLC7A1, SPOCD1, ARL4A, TNFSF12, MGA, TIGAR, GAP43, ADGRL4, XYLT1, MYBL1, ETNK2, HTR7, FAM43B, TXK, PLCB3, PDGFRA, DNAJB5, SLC26A4, GFOD1, SEMA3D, KCNH1, SERINC2, LRRC23, ADCY9, NTF3, TGFBR2, TFPI2, DACT1, LAMA4, FLNB, DSP, SYT1, HAUS7, TENT5A, FLNA, TRIML2, TM4SF18, CASZ1, KITLG, WNT9A, PDE4D, RASSF9, UCK2, NPAS4, CARD19, DCDC2, TSHZ1, ZG16B, LIMS2, LZTS1, GBX2, KDM5A, MYH15, NXN, NOG, ALDH1A3, PEAR1, MCM5, ACOX2, TMEM171, CD9, RGS7, IQGAP3, LTBR, PCDHGC5, ADAM12, TRIM61, CAPS2, SLC14A1, AJUBA, WBP11, ATP8B1, CAND2, LTBP3, PTGFRN, SLC1A5, SOX5, PLLP, PHLDA1, RAB32, SFMBT1, GABARAPL1, PRSS33, GFRA1, SLC12A5, KRT34, ATP6V0D2, ZSWIM5, AUTS2, DNMBP, APBB1IP, ATL1, CYRIA, ADAMTS10, FHL1, MYH16, BOK, COL4A6, PRICKLE1, PLA2G4A, TSC22D3, MRPS35, PRPS1, GPSM3, TULP3, CCBE1, EHD1, TNFSF13, GNG11, IL1RAPL1, GALNT12, HIPK2, C6orf141, ENO2, REP15, IFFO1, SLAIN1, CDT1, RAB15, BCL2, CRYAB, HSPA12A, PLD1, PDLIM7, ABCB1, TUFT1, ST8SIA1, LMOD1, F11R, ANXA10, AMN1, PHC1, PSG4, MAST1, HEBP1, CD96, ATF3, SCNN1A, SPP1, MRPL51, ICA1, C2CD5, CITED2, STAP2, NDST3, SESN3, MSMP, L3MBTL1, HAUS8, CHAC1, CYTH1, AVEN, ANOS1, MPP2, TRIM14, MGLL, PAPPA, PNPLA3, ITFG2, DMKN, EPHA3, PCDHGB2, ACTB, CRISPLD2, ANKRD1, CHI3L2, HSPG2, RNF150, TRIB3, DYSF, SLC6A6, BMP4, SCG2, MIA2, PDGFA, GINS3, TCF19, C5AR1, CLCN3, DRAXIN, RAB11FIP1, ACTG1, TSPAN15, CTIF, ZC3H12A, NUAK2, PDZRN3, KCNK3, CCL2, UACA, FAHD2B, STX1A, ADAMTS16, TSC22D1, ADAMTS1, ALS2CL, SEMA3A, MYOZ1, MCM2, C12orf57, CGNL1, VGLL4, SYT7, ARHGEF17, F3, MFAP2, KRT81, KLF11, ERCC2, FBLN7, SAMD15, PEA15, DNAH7, MT1F, YWHAH, ERBB4, ABTB3, FMO3, KCNK2, NECAP1, VASP, TRIB2, SFRP1, CDH6, RAB27B, SLC3A2, BMP6, ITGB4, XRCC4, SAMD3, TGM1, SNTA1, SLC38A3, TPD52L1, PTGIS, ATP1A3, B4GALT5, ENTREP2, PAPPA2, WNT10B, B3GALT5, MICAL3, RASSF2, TMEM97, IL34, PTHLH, PROM2, BCHE, NR4A1, HNMT, SCARF2, E2F1, IL31RA, CREG2, ABLIM1, MSLN, RGMB, CD58, ZFR2, AEBP2, GLIPR2, CD55, SERPINB9, JUNB, ACTN4, IFIT2, WWTR1, RIN3, LRMDA, COL10A1, SLC20A2, SLIT3, MAST4, TRIM16, RARRES2, NRXN3, MYL9, HOXB7, GOLT1B, NCF2, RASSF3, CYTH3, PMEPA1, CCDC85A, XIRP1, FJX1, SERPINA5, RHOB, EPB41L2, SHISA2, KREMEN1, SPOCK3, PVR, FN3K, SNAI2, DHRS3, PWWP2B, NPTX1, FADS3, GNG4, NTNG2, SHROOM2, RAB3IL1, PIK3R3, SLC7A5, PIGZ, IL17RD, CCDC184, TPM1, CSF2, MRAS, CACNG8, OPCML, DRC11, KLHL4, CHI3L1, TRAM2, CAMK2B, SH3PXD2A, ZNF469, ALPL, PLA2R1, HACD1, CD177, ZNF385D, PRR4, ETNK1, AOX1, NBEA, CCN1, MYO7B, TSPAN9, DKK2, NXPH2, GDF6, RGS9, CHRNB1, YARS1, PTCH2, TAGLN, MGP, ZBTB46, WWC1, DIRAS1, DGAT2, COL8A2, CABCOCO1, CHRM3, KCTD20, HASPIN, SMIM3, LXN, NFATC2, CNTNAP3B, KRT80, IGSF9B, E2F2, CXADR, PRSS1, SLCO1B3, INSIG1, STRAP, COL4A3, LHFPL1, CDCA7, ARSJ, IGSF3, PTCH1, HS3ST1, ILK, NAPEPLD, RAD52, KAZN, KCNS3, CLMN, CYTIP, P2RX5, C3AR1, YPEL4, CCNA1, DMRT3, CDH18, TMEFF2, HTR1D, SCN5A, RGS2, COPS7A, PALD1, TSPAN13, TM7SF3, PALM2AKAP2, ACTN1, RRAD, PODXL, EXTL1, NFKBIE, KLHL38, SSC5D, ADAMTSL5, LRRC17, NR4A2, SECTM1, ST6GAL2, TRAF1, TNS1, CDKL5, EGR3, HTRA3, SIX3, TUBB, BHLHE41, ARRDC3, SLC20A1, ALDH1A1, CNTNAP1, GADD45B, THY1, TNFSF4, CNTNAP3, PPP1R3B, CA9, BORCS5, SHC4, RASSF8, FAM47E-STBD1, HES4, MYBL2, GPR19, TSPAN2, SLC47A1, GDPD5, KRAS, CCDC102B, GPRC5A, ABCC9, UNC80, EMP2, ITGA5, FTCDNL1, DCBLD2, FMNL1, LTBP1, BCL2L11, FBXL14, GINS2, MYO1C, ADAMTS5, FYB1, SLC46A3, SAMD14, SUN3, C1RL, HMGCS1, SLC28A3, PSG1, DNER, SLC16A2, SORL1, TMX4, CDCA4, LRP6, ERMP1, NIPAL4, OTX2, PRKCD, NBL1, GNG2, GAS6, PPARGC1B, KCTD14, EHBP1L1, AASS, SLC16A6, PAK3, FBXO16, TRIO, TFPI, LZTS3, ITGB8, ANGPTL4, PPFIBP1, PDE3A, EPHB6, NXPH3, MAB21L1, SLC36A1, CAVIN2, DMRTA1, FEZ1, TUBB4A, HHIP, KRT86, CREBL2, GALNT14, GRAMD1C, PSG3, CRACDL, MAGOHB, ARHGEF35, SVIL, NPW, FAXDC2, KCNJ2, CD274, IGFBP3, PTGDS, EML5, PIK3AP1, FAM241B, PLCB1, HS3ST3A1, COL4A4, SLC2A6, FILIP1L, IFNE, LRP3, KIRREL3, PLAT, MAP3K7CL, SLC2A3, TMEM156, ACAT2, THSD7A, FUT8, MTSS1, SLC2A12, PBX4, CNIH3, BAMBI, NWD1, ITPR1, MARK1, MRPS6, HSD17B3, EPHA4, NF2, IFI44L, TPD52, TUBB2A, SLC22A3, ZNF185, CTPS1, DYRK4, GARNL3, LRRC32, COL14A1, MCAM, HOXB5, CLDN10, IDH2, COL7A1, BGN, ADGRA2, CIITA, SOCS1, CHST2, TGFB1I1, HEXB, ICAM1, SERPINE2, RGS17, SPEF1, PPM1H, MMP24, TNNT1, NIBAN1, RAB17, SKAP2, TCF7L1, TMCC3, DNM1L, PRKG1, SIGLEC15, CEMIP, BICD1, ANKRD22, RALGDS, MAP4, ST3GAL5, TMEM40, MYORG, IPO8, DZIP1, MICAL2, ANTXR2, CACNA2D1, SP6, FAM171B, DUSP6, HRK, CABLES1, ATP6V0A4, VIT, TAP1, ERGIC2, NANOS1, STK32B, DUSP4, RBPMS2, ST6GALNAC5, CD44, ACTA2, ATP13A2, PRUNE2, LRATD1, PDGFB, FHDC1, CASS4, SLC45A1, SETBP1, PALLD, FBXL13, PLEKHO2, GRIK2, ANGPT1, ETV1, ACTRT3, SMTN, KLHL30, RDH10, SACK1G, KCTD12, TIE1, OSR1, PTPN22, NNMT, TMEM200A, MCC, COLEC12, TNFRSF10D, PITPNM3, MED21, IFIT1, ST6GAL1, COL18A1, RAD51, RSPH4A, TNFRSF21, OXTR, CMAS, MN1, IRS2, CALHM2, SPNS2, NREP, SH3TC2, FBXO32, ENG, MMP16, KCNN4, FBLIM1, DENND2A, CLDN2, SPRY4, ELOVL2, COL13A1, SIX1, ACKR3, SH3RF3, REC8, KCTD16, SPRY2, HSPB7, FKBP5, C1orf198, NR2C2AP, EPB41L4B, PBX1, DRC3, PLAU, CSMD3, UAP1L1, GCKR, RESF1, KCNJ8, PDE1C, ATF7IP, IL32, LHPP, EVI2A, ALPK2, PLEKHA5, SERPINF1, COL1A1, FAP, MAML3, CLSTN3, DDX47, ST3GAL1, DAAM2, CPA4, HES1, LRAT, PARP4, DDIT4L, EPOP, GPC1, TNFAIP2, PLXNA4, TNFRSF19, FGFR1

Column: 42003_2025_8786_MOESM4_ESM.xlsx-Suppl_Figure_10A-E-Unnamed_15
Genes (582): KCNJ2, CFAP91, SHISA2, C19orf33, VIT, GAB3, KAZN, KRT81, MSMP, NWD1, SFTPB, ENTREP1, CASZ1, RAB15, NFATC2, RAB32, RTN4R, GNG2, GNG4, COL4A3, PDZRN3, SLC28A3, SLC12A5, SLC7A5, ADGRL4, CDKN1B, LSS, HHIP, DCLK2, ERBB4, PDLIM3, SESN3, SNED1, AJUBA, FUT8, COL21A1, KIRREL3, FMNL1, CAPRIN2, KLHL30, SLC46A3, DUSP8, ABCC9, KALRN, SVIL, ADAMTS2, HTRA3, MGLL, WNT10B, ENPP2, CSF2, HRK, SLC38A3, B4GALT5, PODXL, NXPH3, PSG1, ST8SIA4, THSD7A, PPARGC1B, OPCML, ID1, FBLN7, SYTL5, PDE4D, NIPAL4, CEMIP, BAMBI, CCDC69, NTNG1, EHD4, IL1B, ADAM12, FHDC1, DMKN, SLC47A1, CXADR, PRICKLE1, CCL28, CDK18, PLA2G4A, CHI3L1, SEMA3A, LIMS2, SLC2A6, BMERB1, MFSD1, MYL9, SCN5A, MAP2K6, CD33, LZTS1, COL7A1, SLC2A3, RIMS3, CYRIA, TRNP1, BHLHE41, NXPH2, MYH9, HOXB6, UNC80, PRUNE2, MARCHF3, SGK1, HOXB7, LRP6, INSIG1, CCBE1, COL13A1, TNC, NRP1, LDHB, SLC26A4, ADIPOR2, HS3ST1, PSG5, LTBR, MAB21L1, KCNJ8, DSCAM, IL34, CSPG4, ZNF415, DDIT4L, KLC3, MT1F, CD83, GGACT, ACAT2, SH2D5, TRAF1, NRG1, DOP1B, SAMD14, MGP, EPPK1, OXTR, GSG1L, ARL14EPL, SNTA1, NGF, TUBA4A, ABCB5, IL1RAPL1, IGFBP2, CDH6, TMEM156, WWC1, BOK, GADD45B, RNLS, LMO3, GLIPR2, AUTS2, PBX4, MRPS35, CREG2, CYTH3, SOX5, ALDH1B1, PTGDS, COL14A1, AMOT, TAGLN, NPAS2, N4BP3, TEAD3, SLC20A2, CREBL2, ST3GAL1, DGCR6, KIF5C, ABCB1, TNFAIP6, GAS6, COL4A4, SLITRK6, KCNH1, GFRA1, SERINC2, PSG4, KRT80, LUM, NR2F1, LRP3, FLNA, TNNT1, EXTL1, MCC, SHC4, CRISPLD2, C5AR1, ACTRT3, LHFPL1, ALPL, SSC5D, MAST4, LRMDA, NBEA, PALD1, DNALI1, NEDD9, SMIM3, LRRC32, CITED2, SETBP1, ITGA2, ICA1, CRYAB, LRFN5, SPNS2, ERCC2, ETV1, NAPEPLD, CCDC80, SPRY4, C1orf198, RASSF2, P3H3, C3AR1, CLSTN3, ACTA2, ACTG2, TNFAIP2, NKAIN1, DKK2, FZD1, BCL2L11, XIRP1, CD58, ZNF501, TM7SF3, PDLIM7, FAM107A, TPD52L1, ST6GAL1, ADAMTS16, SKAP2, SERPINA5, HS3ST3A1, UAP1L1, PRKG1, AMN1, PCDH9, SDC3, TRPV4, SIGLEC15, CAVIN2, TRIM61, CNGA1, DCBLD2, DZIP1, CGNL1, FZD8, CCN1, SMTN, HES4, ATN1, KCNK3, SERPINF1, IFI44L, ALS2CL, EPHB1, TTC9, RAB17, ALDH1A3, CYTIP, ITGB8, STMN3, MGAT4A, SLC20A1, CD55, DHRS3, DRC11, FSTL3, HTR7, LRRC17, FLNB, CLDN10, STRAP, PAPPA, TRIM7, PDGFRA, PAPPA2, PRSS33, OSR1, CNTNAP3, KCNB1, TUBB2A, FMO4, PRSS1, PIK3AP1, IPCEF1, SCARF2, SOWAHD, DENND5B, HSPB7, HSPA12A, RAB3IL1, STRA6, ERMN, CSMD3, CCL3, CHCHD10, TRPC4, SERPINB9, ENG, CCNA1, GBA2, GAP43, ANXA10, GCKR, KCTD14, MYORG, BMP3, PTPN22, INAVA, CA9, PDGFB, ZNF502, FAM43A, ETNK2, FBXO32, IL32, CIITA, KLHL29, DUSP6, KRT86, CCDC81, DMRT3, XRCC4, ZFR2, DRAXIN, NRXN3, NXN, ALPK2, ACTN4, SORBS1, SLAIN1, FOLR3, LBH, RBPMS2, SPOCK3, NUAK2, YPEL4, PPP1R13L, DGAT2, SIRPA, FAM149A, CACNA2D1, PITX1, MYBL2, ZG16B, PLEKHA5, PTGFRN, GDNF, TMEM144, MCAM, RRAD, ETFRF1, PLD1, ADAMTS10, ADGRA2, XYLT1, TNS1, DUSP4, PITPNM3, GALNT14, CHI3L2, PROM2, MYH16, CLMN, ATP6V0A4, TXK, MPP2, RHOB, CCL2, COLEC12, WWTR1, WNT9A, DNAAF11, CD96, PCDHA12, CNN1, ISLR, PDE3A, NFASC, TFPI, ACKR3, CD177, TMT1A, SPRY2, ST3GAL5, ST6GAL2, TNFSF13, RGS7, MYOZ1, SLC6A6, TGFBR2, ATF3, MRAS, PLXND1, PSG9, CRACDL, TENT5A, KDM5A, SYT7, CACNG8, ANKRD22, SLC16A2, PHLDA1, FNDC1, SPRY1, LRATD1, ACOX2, TNFRSF21, TMEM35A, FMO3, HES1, NDST3, ATF7IP, TSPAN9, ANGPT1, DYSF, LDB3, SAMD3, LXN, CSRP1, NIBAN1, CXXC4, ZNF175, NCF2, CLDN2, COL4A6, EMP1, IQGAP3, GPC6, PLAT, STAP2, C3, DHCR24, TUBB6, TUBB4A, GFPT2, ATP10A, KCNS3, TMEM200A, LMOD1, COL18A1, GDPD5, STX11, EPS8, EPHB6, TRIM47, PTGIS, EGR3, SORL1, IPO8, PAGE1, GEM, PLLP, NREP, WNK1, MMP24, MCM5, FBXL14, ACTB, FADS3, PPM1H, GABARAPL1, TNFRSF10D, DACT1, APBB1IP, TNFRSF1A, SERPINE2, TSPAN2, BMP6, EPB41L2, NOG, CALHM2, MAML3, LAMA4, CNTNAP3B, SHROOM2, C12orf57, FAM20C, RRS1, CNIH3, SHANK2, BICD1, ZSWIM5, EML5, C1RL, ADAMTS1, SYT1, FGF13, PEAR1, PKMYT1, PMEPA1, ROBO3, ACTN1, MYRF, SIX3, TUBB2B, SOCS1, FYB1, ERMP1, RAB27B, B3GALT5, NPAS4, RGS9, SPP1, ENTREP2, TMCC3, NR4A1, TMEFF2, PTGS2, STK32B, SH3RF3, FCMR, CCND2, LTBP3, FN3K, RUSC2, TNFSF12, RGS2, TLCD4, WDR49, BORCS5, ST8SIA1, TRIB2, WNT5B, MANSC1, FAM241B, HOXB5, HSD17B3, REP15, NPTX1, TIGAR, ABCA13, GPR85, RASD2, LTBP1, SLC14A1, PPFIBP1, TMEM40, CMBL, CLCN3, NTF3, CABLES1, DNMBP, MACROH2A2, ATP1A3, ENPP4, SCNN1A, HOXB3, TFPI2, FTCDNL1, FBXO2, SECTM1, TUFT1, TNFSF15, KIF26B, ANTXR2, CAND2, EPHA4, CHRM3, RESF1, MAST1, TM4SF18, RNF128, PSG3, SUN3, JPH2, TCF7L1, NTNG2, IL17RD, MYH15, NR4A2, TGM1, ANGPTL4

Column: 42003_2025_8786_MOESM4_ESM.xlsx-Suppl_Figure_10A-E-Supplementary_Fig_10E
Genes (189): PAPPA2, SLC12A5, SLC14A1, RAB3IL1, ADGRA2, TMEM200A, CLSTN3, HHIP, KCNH1, CA9, TENT5A, COL14A1, KAZN, ADAMTS1, MYH16, HSPA12A, ANKRD22, ABCA13, MGP, PTGS2, APBB1IP, IGFBP2, LAMA4, ACKR3, NREP, MAP2K6, TM4SF18, TMT1A, DRAXIN, ICA1, LBH, LMOD1, RASD2, ZSWIM5, MGLL, ANGPTL4, KLHL29, KCNK3, EXTL1, SLC20A2, GEM, CSMD3, NFASC, LZTS1, C1orf198, PRICKLE1, SNED1, MCAM, TSPAN2, GABARAPL1, BHLHE41, ANXA10, SERPINF1, HTR7, BCL2L11, SDC3, ETV1, TMCC3, NIPAL4, CMBL, FZD1, DUSP8, CCND2, DHRS3, CRYAB, SHROOM2, ST8SIA1, ACTG2, TUFT1, LRRC32, GNG2, FYB1, SUN3, VIT, RAB27B, PPP1R13L, LXN, IL1B, NOG, SYT1, SLC2A3, PIK3AP1, ETNK2, NCF2, CCL2, LIMS2, SHISA2, COL13A1, TM7SF3, KRT80, GADD45B, TSPAN9, KIRREL3, DGCR6, PRUNE2, EPHB6, ADAM12, UNC80, RGS9, ACTA2, MCC, PHLDA1, DMKN, C12orf57, TNS1, LRATD1, MANSC1, PPM1H, ITGA2, KALRN, LTBR, ISLR, PSG5, COL7A1, GFRA1, STRA6, CXADR, CNN1, PLXND1, KCTD14, TFPI2, HS3ST1, CCNA1, TNFRSF21, RRAD, MAST4, ATP10A, FZD8, OSR1, FADS3, CLDN10, CHI3L1, SPRY1, FN3K, BAMBI, DUSP6, PDGFB, SHC4, FBXL14, PSG4, SOX5, DACT1, EMP1, C3, RBPMS2, PSG1, CSRP1, CXXC4, SLC26A4, YPEL4, ABCB1, SAMD3, CSPG4, CRISPLD2, TMEFF2, COL18A1, NIBAN1, SGK1, JPH2, ERBB4, BMP6, PDZRN3, GFPT2, ALDH1B1, PLA2G4A, EGR3, TRIM47, CALHM2, PLAT, ALS2CL, SLC38A3, TNFAIP6, DUSP4, CNTNAP3, MRAS, CYTIP, SPOCK3, GPC6, PPFIBP1, CLDN2, SLC20A1, PRSS33, ALDH1A3, AUTS2, SLITRK6, HES1, SPRY2, COL4A4, ZFR2
